Paper: PMC3517607
Gene lists read by software from the paper's tables and supplementary files (Rummagene). Names were converted to human gene symbols, whatever the organism studied; row order is not kept.

Column: pone.0047929.s002.xlsx-Table_S2-Unnamed_1
Caption: in the discovery phase. Four of these proved significant also in the validation phase (**Table S2**)  Validation results, genes-of-interest approach. Results from validation of all genes that were selected for validation by the genes-of-interest approach.(XLSX)  Click here for additional data file
Genes (17): AKT3, CDKN2A, CDKN2B, CDKN2C, EGFR, ERBB2, IDH1, IDH2, MDM4, MYC, PDGFRA, PHLDB1, PIK3CA, PTEN, RB1, RTEL1, TP53

Column: pone.0047929.s002.xlsx-Table_S2-Unnamed_15
Genes (12): AKT3, CDKN2B, EGFR, IDH2, MDM4, PDGFRA, PHLDB1, PIK3CA, PTEN, RB1, RTEL1, TP53
